Paper: PMC7554051
Source: Rummagene, which extracts columns of genes from supplementary tables. Genes are given as human symbols even where the study used another organism, and not in the table's order.

Column: v1.xml-Table_2-Germline_Mutation
Genes (17): MUTYH, TP53, NF1, APC, ATM, CDKN2A, CHEK2, BARD1, PALB2, PMS2, BRIP1, CDH1, SDHD, SDHA, NBN, MEN1, PTEN
